Paper: PMC7792339
Source: Rummagene, which extracts columns of genes from supplementary tables. Genes are given as human symbols even where the study used another organism, and not in the table's order.

Column: 12014_2020_9309_MOESM1_ESM.xlsx-Pap_test_only-Unnamed_4
Caption: these three biospecimens. The tumor tissue extract yielded the most identified proteins (4392), while 4**1**  Additional file 1: Supplemental Excel file. Lists of the proteins identified in each subset of the Venn diagram (Fig 2). Each tab shows the Protein accession numbers, Entry, Entry name, Protein names, and Gene names for proteins that were identified in each sample set: (i) 158 unique to the Pap and Swab samples, (ii) 186 unique to the Pap and Tumor samples, (iii) 1423 unique to the Swab and Tumor samples, (iv) 2293 present in the Pap, Swab and Tumor samples, (v) 64 unique to the Pap test sample, (vi) 320 unique to the Swab sample, and (vii) 490 unique to the Tumor sample
Genes (43): ANXA3 AP2B1 ATP1B3 CAND1 CCAR2 CORO1A CS CTSB DCN DDX18 DSP EDC4 EFHD2 EML1 FNTA GCDH GCLC HLA-DRB1 IPO5 IPO7 KDM1A KLC2 KTN1 LASP1 MAPK8 MPRIP MUC4 NDUFA13 PA2G4 PDCD6IP PIP4K2A POLDIP3 PRMT5 PSMC6 RAP1GDS1 RBFOX1 RDH13 RNPS1 SLC41A3 SQOR TGFB1I1 TNXB XPO7

Column: 12014_2020_9309_MOESM1_ESM.xlsx-Swab_only-Unnamed_4
Genes (221): ABHD11 ABR ACADVL ACTB ACTN2 ACY1 ADA AGR3 AIMP1 ALOX12 AP1M1 AP3M2 ARHGAP23 ARHGAP4 ASCC3 ATP1A1 ATP6V0A1 ATP6V1A BAG6 BID C2 CAD CALM2 CAPNS1 CCNYL1 CCT6B CD74 CDC42BPA CDK17 CES1 CHD2 CHP1 CIRBP COL14A1 COPZ1 COQ9 CPNE4 CPNE6 CPNE7 CPT2 CS CTBP1 DCTN1 DDX23 DDX39B DECR1 DGLUCY DHCR7 DLST DPP3 DYNC1I2 DYNC1LI2 EIF3D EIF4A1 ELMO1 EML1 EML3 EPB41L3 EPS8L2 EXOC7 FBLN1 FGFR2 FKBP10 FLII FLNA FMNL1 FNDC3A FTH1 FXR1 FYTTD1 GALK1 GALNT2 GART GDI2 GIPC1 GLB1 GLG1 GLS GNAI1 GNAL GNAS GNB3 GNL1 GPC6 GPX3 GRN HDHD5 HIBCH HK3 HLA-DPB1 HNRNPH1 HNRNPLL HYOU1 IGF2R IGFBP3 IK IMPACT JPT2 KCTD8 KIFBP KPNB1 KRT16 KRT4 KTN1 LONP1 LSM14B LUC7L3 LYPLA1 MAN2B1 MAP4 MAPT MARS1 MASTL MATN2 MECP2 METAP2 MVK MYBBP1A MYH8 MYO1F NADSYN1 NAE1 NAGK NAXE NCF1 NDUFS3 NEFM NMT2 NOP2 NSFL1C OGFR OSBP2 PCBP3 PCM1 PCYT1A PCYT1B PFKP PIK3R4 PITPNB PKM PLIN3 PNKP PPA2 PPCS PPIAL4H PPM1A PPP2CB PPP5C PPP6R3 PRDX4 PRKAR1B PSMA3 PSMB9 PSMD2 PSMD6 PTCD3 PTGES2 PTK2 PTPN6 PXN QSOX1 RAB2A RAB30 RAB37 RAB3B RDX RFC2 RNASET2 RNF20 RNH1 RNPEP RO60 ROCK2 RPL11 RPS9 RUSF1 S100A12 SCAMP1 SEC23A SEC24A SEC61A1 SEPTIN10 SEPTIN9 SERPINA1 SERPINF1 SF3A1 SGPL1 SMARCA2 SNRPD2 SOD2 SORBS3 STAT6 STAU2 STXBP2 SUB1 SUCLA2 SWAP70 TALDO1 TBL1XR1 TECR TF THEMIS2 TNS2 TOM1 TOP1MT TUBB4A TUBB8 TXNRD2 UBA1 UBA2 USP7 VASP VDAC3 VPS25 VPS51 VRK1 WBP11 XRCC5 YWHAE ZC3H14 ZHX2
